Source: Rummagene, which extracts columns of genes from supplementary tables. Genes are given as human symbols even where the study used another organism, and not in the table's order.

Genes (58): ABHD14A, ADGRD1, AGER, ANKRD29, AQP4, ARX, ATP6V1H, CA4, CACNA2D3, CALCRL, CAVIN2, CD36, CHPT1, CNIH4, COPS4, CRTAC1, CXCL2, DLC1, EIF1, FHL5, FIBIN, FMO2, GEM, GNPDA2, HOPX, HSD17B11, INMT, JADE1, LAMP3, LIPA, LRP4, LRRC36, LRRK2, MACROD2, MARCO, MMP28, MRC1, MTRR, NETO2, NOTO, PAPSS2, PIGA, PRSS12, RHOBTB2, RXRG, SELENOK, SERPING1, SLC30A9, SNX25, ST7, STEAP4, TMEM181, TPRG1L, UBE2K, VEGFD, VIPR1, YIPF6, ZNF322
Column: Supplementary_Data2.pdf-353-EPAS1

Genes (60): ACP5, AR, ARMCX2, AURKA, B3GAT1, BEX2, BEX4, CA10, CCDC85A, CDC50A, CDH5, COL4A3, CPB2, CSDE1, DPP4, EDN1, EIF2A, EIF2S3, ELAPOR1, EPB41L5, FLVCR2, FOLR1, FURIN, GGTLC1, GLB1, GPC3, HAVCR1, ING2, KCNK3, KIAA0040, MYL12B, NELL1, NINJ2, PCBP2, PEBP4, PER1, PNMA2, PRF1, PRX, RAD21, RAMP2, RETN, RNF128, S1PR1, SCGB3A2, SGMS2, SH3D19, SHH, SLC40A1, SMARCA1, SOCS2, SOX7, SPOCK2, SRI, SUSD2, TMEM183A, TSPAN7, UBC, UBL5, WWP1
Column: Supplementary_Data2.pdf-354-LIMCH1

Genes (59): ADHFE1, ADRB2, APOC1, ATP6V1C2, CAV2, CCNC, CD300LG, CDKL2, CHIA, CTSO, CTSS, CXCL16, CYP27A1, CYP27C1, DYNLT1, EPHX1, FLRT3, GHITM, GJB1, GRK5, GUCY1A2, HSD17B14, IL6ST, IL7R, JAML, KAT2B, KCNJ15, KIT, KLHL27, KLRG2, LAMP2, LRRFIP1, MAP3K3, MID1IP1, NR4A2, NSL1, NT5E, ORAI1, PEG10, PTPRS, RAP1A, RFTN1, RTN4RL2, SDR16C5, SECISBP2L, SELENOP, SEMA6A, SLC46A2, SLIT2, SPIRE1, TEK, TFAP2B, UBB, UGT2B15, VAMP4, WIF1, ZBTB10, ZBTB38, ZNF580
Column: Supplementary_Data2.pdf-355-ZBTB16

Genes (60): AGAP9, AHR, ANP32B, ANXA3, ARF4, ATOH8, BRAF, BSPRY, C1QA, C4BPA, CCNI, COQ10B, CXCL17, CYSTM1, DUSP16, EFNB1, EIF2S3B, EML1, ETNK2, FAM174B, FBLN5, FGFR4, FLI1, FOLR2, GSAP, HCCS, HIGD1B, HLF, HMCES, LIFR, LMBRD1, LRRC32, LURAP1L, MAGI3, MGST3, MORF4L2, MSLN, MSN, MUC1, NCKAP5, NCOA4, NT5C3B, NXT2, PHF3, PLA2G10, PPP2R5A, RIPPLY3, RNASE4, RNASEK, SLC39A8, SMYD3, TAB2, TCEAL9, TENT5A, TLCD3A, TPST1, TSHZ1, USP27X, UXT, ZCRB1
Column: Supplementary_Data2.pdf-356-IFIT1

Genes (59): ACSL4, ADCY7, ADD1, ADGRG6, ADGRL2, ADH5, ANGPT1, ARFGEF1, ARMCX1, ATF6, BTG2, CAT, CBX3, CCZ1, COMMD8, CSRNP1, DAPK2, DCBLD2, DEGS1, DUOX2, EFCC1, EIF1AX, EPM2A, ERP27, FAM114A1, FAM184A, GBP4, GLA, IGIP, LCP1, LIX1L, MYH10, MYL12A, NAA50, NEDD4L, ODC1, PNRC1, PYGL, RAP2C, RAPGEF5, RBBP7, RNASE1, RORC, SELENBP1, SEPTIN7, SERPINA1, SGCB, SLC34A2, SLC35B1, SMIM19, STAG2, SULT1C2, TNS1, TTC19, TXNIP, WDR44, ZBTB20, ZBTB4, ZNF839
Column: Supplementary_Data2.pdf-357-PHC3

Genes (59): ADGRE5, ADIRF, AGTR2, AP3B1, ARHGAP26, ASB9, AVPI1, CD247, CD52, CD74, CMC1, CNIH1, CPA3, CRYZ, CWC27, EFCAB14, EFEMP1, EIF3H, FAM107A, FOXO4, GANC, GPATCH11, HECW2, HSDL2, IGF2R, IGSF6, LEPR, LEPROTL1, MAPK8, MBNL1, NAXE, NCMAP, NDNF, NFKBIA, OTULINL, PAIP2, PARP14, PFDN1, PLCE1, RANBP3L, RASSF5, RPN1, RRAS, SCO2, SEC14L6, SEPTIN4, SFTA2, SMIM3, STXBP1, SYNPO, TMED10, TMEM164, TMUB1, TNFRSF1A, TTC28, WFDC1, WNT4, ZBTB5, ZNF888
Column: Supplementary_Data2.pdf-358-GNG11

Genes (58): ABCA3, ACBD5, AHI1, ALKBH5, ANK3, ANKFY1, AP2M1, APOH, ARHGEF15, ARL5B, ATP13A4, BLOC1S1, CD68, CHD2, CLEC14A, CLIC4, CXXC4, CYP51A1, DHX9, ELK4, FNIP2, GSTO1, HDAC8, HGD, HSP90B1, HSPB8, HYAL2, ICAM2, ICAM4, ITLN2, LARP1B, LMCD1, MCCC1, MED23, MOCS2, MPC1, MPPE1, NAGLU, NCOR2, NEDD9, OPHN1, PDIA3, PON3, PROS1, RYR1, SCN7A, SCN9A, SDC2, SLC44A5, SPTBN1, TLNRD1, TMEM108, TMEM205, TTC39B, VPS41, WDR33, ZNF385B, ZNF704
Column: Supplementary_Data2.pdf-359-RMDN1

Genes (59): ABCC12, ACHE, ACMSD, ADRA1A, AMACR, ASF1A, ATP6V1F, BCORL1, BLOC1S6, CCDC14, CCL4, CD207, CHCHD7, CLIC5, CPNE3, DDX60, DNAJA1, DRAM2, EIF4E3, ELOA, ETS1, FAM241A, GDI2, GIMAP8, IGSF10, KLHL28, LRBA, LRRN4, MAOA, MECOM, MFAP4, MORF4L1, MTM1, MYO1C, OAT, PAIP1, PCNX1, PDCD2, PECAM1, PELI1, PIGT, PIK3CA, PJA2, PPP1CB, PSMB6, PTEN, RAB29, RAB2A, RARS2, SCARB2, SGK3, SLAIN2, STAT1, TBX2, TIMM17B, TMEM147, TMOD1, TRAK2, ZSCAN31
Column: Supplementary_Data2.pdf-360-SSR4

Genes (57): ACP3, AGR2, AKR1C1, ANO5, ARHGAP31, ARRB2, ATP2B4, CFAP36, CITED2, CYB5A, DELE1, DIPK1B, DKC1, DLX6, DSG2, DTX3L, EGR2, EPB41L2, ERGIC1, ETV1, GGPS1, GIMAP4, GPER1, GZMA, IRX6, KIF13B, L3MBTL4, LARP4B, MARVELD2, MAST4, MEGF9, MUC3A, NUDT21, OCLN, OSBPL8, PDK2, PLA2G4F, POLR2A, PTPN13, PTPRG, SAV1, SGCE, SSR3, TDRD10, TENT2, TIMCC, TLE3, TM9SF3, TOM1L1, TRPC6, TSR2, UBA1, USP53, WNT7A, YY1AP1, ZC3H10, ZNF630
Column: Supplementary_Data2.pdf-361-MCOLN1

Genes (57): ALDH2, ANKMY2, ANKRD44, BABAM1, BACE1, C1GALT1C1, CAMK2D, CASD1, CD164, CERS2, CNOT1, CPEB2, DARS1, DDX59, DENND11, DLG3, DUOX1, ESYT3, EXOC1, FCGR3B, GGCX, GIMAP6, GPM6B, GPNMB, HGF, HPS1, KANK3, LRRC3, MAEA, MBIP, MCEMP1, METAP1, MGLL, MPRIP, NAPSA, NDUFA3, NFKB1, NR2F1, NSMCE3, NUBPL, PCDHGA5, PEX2, PKHD1, PRELP, PTGER4, PTPRB, SHROOM3, SLC15A3, SLC22A17, SLC25A36, SOS2, TEX2, TJP1, TMEM243, TMEM278, USP13, VAPA
Column: Supplementary_Data2.pdf-362-BAALC

Genes (58): ABCF2, ABLIM1, ACP1, AIDA, ARHGEF10, ARSL, CCSER1, CD24, CD55, CMPK2, CRK, DAG1, DAP3, DGCR6L, DHFR2, DOCK4, DRAM1, EMP2, FBXO7, FKBP1A, FOXO3, FTH1, GABARAPL1, GLIPR1, GPR160, H4C5, HMGB1, IGFALS, IMPA2, IQCN, ITPRID2, KDELR3, M6PR, MALSU1, MED13, NOSTRIN, NUP153, PCSK1N, PHKB, PINK1, PLP2, RAB7A, RBPMS, RSBN1L, RTL8A, SEC63, SEPTIN10, SF3A3, SLC20A2, SYNE1, TBC1D5, TCAIM, TM9SF2, TNFSF10, VAT1, VSIG10, WASL, WNK3
Column: Supplementary_Data2.pdf-363-NUP58

Genes (60): ACADSB, ACTR10, AKTIP, AMD1, ASMTL, ATP8B2, CTXND1, CYP4B1, DDOST, DDX6, DOCK5, EIF4EBP2, EMC3, EMD, EMP3, EN2, ERLEC1, FBXO38, GIMAP5, GJA1, GUCY1B1, HGSNAT, HSD17B4, KDM3A, KLF11, KPNA6, MAF1, MAGED1, MAGT1, MAP3K21, MAT2B, MOSPD2, NDRG1, NEK7, NEXMIF, NR3C1, PDPR, PERP, PLXNA2, POU2AF3, PRKAG2, RAB32, RAP2A, RAPH1, RPRD2, RRP15, SEPHS1, SF3B6, SLC1A1, SLC50A1, SNX4, SORBS2, ST6GALNAC4, STT3B, SUPT4H1, TBCE, TOX3, UBXN1, VAMP3, VTI1B
Column: Supplementary_Data2.pdf-364-C7ORF31

Genes (58): ACSM3, AHCYL2, ARFGEF3, ARMCX5, ARRDC3, ASTE1, ATE1, BCAS3, BLVRB, BZW2, CALCOCO2, CD3D, COL4A4, COPA, CRBN, CREG1, CTSL, CUL3, DCAF11, DMKN, DNAJB4, DOK4, DPH3, DPM3, ELAC2, ENG, FBXW5, FDX1, GAL3ST1, GLCCI1, GOLGA7, HDDC2, HNF1B, IFITM1, KCMF1, LIMS2, LNPEP, LOXL3, PPP3CA, PPP3CC, PRPSAP2, PSMA3, PXDC1, RAMACL, SCAI, SEMA3G, SH3KBP1, SLC15A2, SOS1, SPARCL1, TCF7L1, TIMMDC1, TMPRSS2, TSTD1, UBR3, VKORC1L1, WWC2, YPEL5
Column: Supplementary_Data2.pdf-365-PDE7A

Genes (60): AGL, ARHGEF26, ARHGEF6, ARL2BP, ATP6AP1, BLOC1S2, CAPN3, CARD16, CCNH, CILK1, CLIC3, CXCR6, DIS3L2, DST, EIF1B, EPHX2, EXOSC9, EZR, FBXO8, GLUL, GPD1L, GPR174, HACD3, HNRNPK, IL7, IMPACT, ITGA10, JMJD1C, KLF6, LRATD2, LSM14A, LYSMD2, MDP1, MYADM, NDUFS4, NHP2, PCK2, PDE5A, PLD3, PLPBP, POLR2C, PPP1R11, PPT1, PSMD7, RNASEH2B, RNF5, RYR2, SCAF8, SPR, THBS3, TIMM22, TMEM37, TNFSF13, TYRP1, USP15, ZDHHC2, ZHX2, ZNF483, ZNF639, ZYG11B
Column: Supplementary_Data2.pdf-366-TPSB2

Genes (59): AMPH, APOL3, ARAF, ATG12, ATP5MC3, CCR4, CERS4, CHMP7, CLCN5, CS, CYP2U1, DSTN, EXOSC1, FAAH2, FEM1A, FZD5, GAA, GPN1, GPRASP2, GUCD1, HEG1, HIF1AN, IFIT5, ITPK1, KIF12, LAMC3, LAPTM4B, LTA4H, LZTFL1, MGP, MID2, MREG, PCBD1, PHF12, PRR13, RASSF8, RELB, RHBDD2, SDF2, SF3B3, SH3BGRL, SLC13A2, SMAD5, SMIM14, SNAP25, SOAT1, SOX1, SP4, SPAAR, SPRED2, STAU2, STXBP6, TENT4B, TMEM255A, TOX, UBE2N, VPS53, WWC1, YTHDF3
Column: Supplementary_Data2.pdf-367-C2ORF72

Genes (59): AHNAK, ARHGEF12, ATAD3C, ATP2C1, ATP6V0E1, BRI3, CCDC28A, CFLAR, CHMP2B, COX7C, CRTAP, CYRIA, DAZAP2, DVL2, EDEM1, EMC7, FAM120C, FBXL8, FCER1A, FMO5, FUT1, GAB1, GJA5, GRIA1, IRX2, KIDINS220, MIER3, MMS19, MYO1B, NCOA2, NR1H2, NSD2, PIK3R1, PITX2, PPARG, PPIL3, PRPS2, RNF115, RNF125, RRAGD, RTL5, SELENON, SMC3, SMIM15, SRP54, STX11, STX3, TAF1B, TCEAL1, TMEM125, TMEM248, TMEM91, TNFSF12, VPS35, WBP2, WDR47, YAE1, ZFYVE9, ZNF460
Column: Supplementary_Data2.pdf-368-JADE2

Genes (58): AP1G1, AP2B1, APTX, ARL17A, ATF2, BEX3, CCSER2, CECR2, CLASP1, CLPX, CMTR2, COMMD6, CPLANE2, CPM, CREBL2, CUL1, CYP4V2, DDX3X, DNTTIP2, ECSCR, ELOVL5, EMC6, ERCC4, FGF9, FOXF1, GSTM3, H4C3, HCK, KIAA0408, MOSMO, NDUFB5, NEBL, NECTIN3, NUS1, PARP6, PCGF2, PGRMC2, POFUT3, POGZ, PRICKLE2, RND1, ROS1, RUFY1, S1PR2, SERPINI1, SLC4A4, SNX2, TANC2, TGFBR3, TIMM50, TMED7, TMEM204, TMEM59, TMEM63C, USO1, VAMP7, VSIG4, ZNF32
Column: Supplementary_Data2.pdf-369-L3HYPDH

Genes (59): AIMP1, ALDH6A1, ARAP2, ATF7IP, ATP7A, BLVRA, CACNB4, CCBE1, CCNQ, CHM, CLK1, CTDSPL, DESI1, DLG1, EEF1G, EIF3L, ELAPOR2, F2RL1, FRAS1, GIMAP1, HERC4, HOOK3, IL17RC, LAMTOR3, MAML3, MGAT3, MSL3, MT1F, MYO9A, NBEAL1, NENF, PALM, PBX1, PDCD7, PDE4DIP, PIGG, PUM2, QRICH2, RAMP3, RHEX, ROCK1, S100A8, SLC18B1, SLC19A3, SLC25A4, SLC39A6, SMIM20, SSBP2, TAB3, TBX5, TC2N, TFE3, TMEM43, TSLIG3B, UBE2B, VGLL3, ZNF160, ZNF280D, ZNF672
Column: Supplementary_Data2.pdf-370-RNF103

Genes (58): ABCC6, AGTPBP1, AK1, AKR1C3, ARPC1A, ATP1A1, BCLAF1, BMPR1A, CCL18, CCT4, COX10, COX7A2L, CPEB4, DCAF1, ECD, ECHDC1, EEF1D, EPOR, ERO1A, FGFR2, GALNT11, GLS, GPAT4, HINT3, HLA-DQA2, HSPA12B, IFNGR1, ILK, INTS7, LONRF3, MSL2, MYO1D, NOP10, PCDH12, PCDHA5, PDE4D, PKIG, PMM1, PPP4R4, RALB, RAP1GAP, RBMS2, REPS1, RFT1, SAMHD1, SERP1, SLC38A1, SLC48A1, SRP72, ST6GALNAC6, STK10, STX7, TCEAL2, TRAPPC1, UBE2I, ZKSCAN8, ZNF571, ZNF664
Column: Supplementary_Data2.pdf-371-YBX1

Genes (59): ABI3BP, ACADL, ACSL1, AP4M1, ATG9A, B4GALT1, CA5B, CAPNS1, CNTN6, CYFIP1, ECHDC3, EIF5B, EXOC5, FAM78A, FANCL, GINM1, GRAP2, GSDME, GTF2H5, HMGN5, IDH3G, ITGA3, MATR3, MMGT1, MSS51, MYO1E, NIPBL, NOL11, NR4A3, PDK3, PGAM1, PHF10, PIGP, PLPP3, PNMA8A, PPIC, RAI2, RASD1, RO60, SCARF1, SEC22C, SLC10A3, SLC43A3, SLC9A2, SLU7, SMAD6, SMG1, ST6GALNAC3, SUMO1, TIFA, TMEM131, TMEM219, TMEM35B, TSPAN13, WTIP, YWHAB, ZFAND2A, ZMAT1, ZNF652
Column: Supplementary_Data2.pdf-372-FAM162B

Genes (60): ANXA5, ATP2B1, ATRAID, CLPP, CSNK2A2, CTDNEP1, DACH1, DAPK1, DDHD2, DENND4A, DIAPH1, DPH6, DUOXA1, EIF5, FABP5, FCRL6, GBA1, HACD1, HBS1L, HLA-DQB1, HNRNPC, IL3RA, INAFM2, KAT7, KCNJ11, KDELR1, KLF10, METTL26, MSRB3, NAA35, NDUFAF3, NOB1, NUDCD2, P4HA2, PDCD6IP, PHYH, PPA2, PRKDC, PSMD3, PSMG4, RALA, RCOR3, RHOT1, ROBO2, SEC24B, SLC35A4, SMPDL3B, SPAG7, SUCLG2, SUGT1, TACC1, TBC1D14, TCAF1, TMEM208, TPD52L1, UBASH3A, UBE2D2, UFL1, VEGFB, WDFY3
Column: Supplementary_Data2.pdf-373-SYF2

Genes (58): ABR, ACACB, APPBP2, ASB3, B3GALNT2, BBS12, CEP104, CTSG, DNAJB9, DNASE2B, DYNC1I2, DYRK3, EIF4E, ESRP1, FAM174A, FSTL4, GFPT1, HACD2, HLA-DRA, HPGD, ING3, IRX3, ITFG1, JDP2, LARGE1, LRRFIP2, MAP4K5, MATCAP2, NDUFC1, NUP35, OXA1L, PCYOX1, PIGR, POMGNT2, PPP1CC, PTPRM, RALGAPA1, RBMS3, RBX1, REV3L, RNF14, SACM1L, SLC44A1, SPRY1, SULT1A1, TGFB1, TMBIM4, TMEM106B, TMEM167A, TMLHE, TTLL6, UBQLN1, USP14, VBP1, VPS26C, ZNF445, ZNF627, ZXDA
Column: Supplementary_Data2.pdf-374-XIAP

Genes (58): ACAA2, ADAT1, AGAP1, ARHGEF9, ATAD1, BCKDHA, BRINP2, CCDC59, CCL8, CDC50B, CDK9, CLEC3B, CMBL, CNN2, COX14, CPNE2, DEPP1, DPY19L1, EIF3E, ETS2, GAMT, GNA11, HDHD2, HINT1, LRRC8B, MAP1LC3A, MFSD2A, MINDY3, MYL9, NAA30, OTUD1, PAM, PDE4A, PIP4P1, PRDX6, PSME3IP1, RAB3GAP1, REEP1, RGS7BP, RNF13, RNF170, SEPSECS, SETD7, SLC38A2, SORT1, TADA3, TAS2R60, TBC1D8B, TBX15, TFPI, TGFBR2, TMEM176A, TTLL5, UBA7, UBL3, WAPL, XRN1, ZNF45
Column: Supplementary_Data2.pdf-375-SLC30A5

Genes (58): ACAT1, ADIPOR1, ANKRD40, BGLAP, BMP8B, BMPER, BNIP3L, CCDC141, CTNNAL1, DCLK2, DHCR24, DNAJC19, DNAJC5B, GOLGA4, HINT2, INKA2, JPH1, KDELR2, KHDRBS3, KLHL2, KTN1, LST1, MAGEH1, MAPK1IP1L, MBD6, MDC1, MED4, MPST, MTNR1A, NMRK1, PDE1C, PEAK1, PEBP1, PGM1, PGM3, PIR, PPP1R3B, PYURF, RAB13, RAB3IP, SCCPDH, SLC2A12, SLC41A3, SNX14, SNX17, SNX22, SOX17, SPOP, SPRY4, STAM, TCN2, TMEM170A, TOR1AIP1, WAC, WNT3, ZDHHC15, ZDHHC16, ZNF292
Column: Supplementary_Data2.pdf-376-ENOSF1

Genes (60): AARS1, ABTB3, ACVRL1, ADGRF5, ARHGAP44, ATP5PB, B3GNT8, CBFA2T3, CD320, CDK13, CHP1, CLU, CNST, COA3, COQ8A, COX7B, CRB3, CYB5R1, CYYR1, DESI2, DIAPH2, DPYSL2, DYNLT3, EIF4A2, FUCA2, GLO1, GPAT3, GPBP1L1, GRN, IBA57, KLHDC1, KRTCAP2, MAMLD1, MKNK2, MXI1, NADK2, NKG7, NPRL3, NSA2, PAQR5, PHB2, PLOD1, PLS1, PMP22, PRPF8, PSME1, PVR, RFWD3, SH3RF1, SIAE, SLC12A2, SLC1A5, SNTB2, TMEM63B, TRIM23, UNC50, USP38, USP9X, UXS1, ZFP37
Column: Supplementary_Data2.pdf-377-UBE2V1

Genes (60): ACOT1, AGPAT2, AGTR1, AP2S1, ATP6V0D2, BCAM, BRPF3, CAPN7, CBR1, CPVL, DICER1, DPM2, ELMO1, ENTREP3, EXT1, FIGN, FXR1, GALM, GATA2, GNS, GPIHBP1, GPKOW, GZMB, HAT1, HDAC6, HEMK1, HLA-DMB, KANK2, KAT6A, KAZN, KIFAP3, MAGED2, MAP3K7, MNDA, NFE2L2, PDGFRA, PGK1, PLEKHA6, PPM1A, PTPRC, RHOBTB1, RTL8C, SAMD3, SETD1B, SIX3, SKAP2, SMARCA5, SNX3, SRRM1, STK17B, TAF7, U2SURP, UBE2E1, USP16, UTP18, YME1L1, ZBED11, ZBTB44, ZDHHC3, ZNF287
Column: Supplementary_Data2.pdf-378-DDX18

Genes (59): ANKDD1B, AP5M1, ARHGAP29, ATG3, ATP5MC2, ATP5MJ, BAMBI, CDCA7L, CDKL5, CLTC, CNOT6L, COL6A3, CREB1, ERI3, GLI1, H3C10, HDLBP, HPGDS, ILDR1, IRF3, ISCA1, ITSN1, KMT2C, MCOLN3, MED16, MRC2, MS4A2, MTAP, MTMR14, MTREX, MYRF, NBDY, NNT, NOTCH4, NUDT5, OST4, PABIR2, PARL, PEPD, PHKA1, PIP4K2A, PIP5KL1, PLIN5, POLDIP2, PRDX4, PRKACA, PTH1R, QRSL1, RIC3, RNF220, RSU1, SAMD9L, SH3BGRL2, SIRT2, SOD2, TANK, UBA2, WNT3A, XPNPEP3
Column: Supplementary_Data2.pdf-379-SLC25A24

Genes (57): ADAMTS8, AIFM1, ARHGEF28, ARID2, ARMC10, ARMH3, ARRDC2, BAZ1A, BCL2L2, CAP1, CCDC117, CDKN1B, DSC2, EPHA10, FABP4, FER, GORASP2, HIF3A, HK2, JAGN1, KIF2A, LRRC8A, MAP2K1, ME1, MTMR8, N4BP2L2, NAP1L2, NFATC2IP, P4HA1, PARM1, PLA2G4C, PPP2R2A, PRELID1, PXK, PYCR1, RBM8A, RBMS1, SDR39U1, SEC11C, SHROOM1, SLAIN1, SLC19A1, SMG5, SNU13, SRR, SSR2, SYPL1, TBX3, TIMP1, USF2, USP10, VKORC1, YKT6, ZBTB49, ZNF268, ZNF587B, ZRANB1
Column: Supplementary_Data2.pdf-380-POMP

Genes (59): ACADS, ADO, AGPAT5, AIG1, ANAPC11, BCAP31, CEP57, CHCHD5, CMTM3, COMT, CXCL5, DNASE1L1, DUSP3, EIF3I, EPM2AIP1, FAM114A2, FBXO21, FIBCD1, GALNT17, GBP5, GNG12, HEXB, KIF1C, KLHL20, LRCH3, MAPK10, MIA2, MORC3, MOSPD3, MPC2, MX1, NHLRC2, NREP, NUP155, PARP12, PCDHGA4, PCTP, PDCD4, POC5, PRDX3, PSMD6, PSME3, RAB12, ROBO4, SCNM1, SELENOW, SLC25A46, SLC43A1, SLF2, SLK, TCEA1, TCIM, TMEM237, WASF3, WDR70, YIPF5, ZDHHC1, ZNF431, ZUP1
Column: Supplementary_Data2.pdf-381-RAPGEF2

Genes (59): ABHD14B, ACTR3C, ACTRT3, AEBP2, ALDH9A1, ANG, APH1A, ATP6AP2, BDNF, CASKIN2, CDC42EP4, CLCC1, CMPK1, CNEP1R1, CNTROB, CTNNBIP1, DCPH1, DHRSX, DIMT1, DOK6, DTD2, ESAM, FGF12, FMR1, FXYD5, HLA-DQB2, ICE1, IDUA, ITGB6, KIF13A, LITAF, LMO4, LYSET, LZIC, MAD2L2, MCMBP, MICOS13, MSRA, NKIRAS1, NTAN1, OAZ1, OSCAR, PBDC1, PHF8, PRRT1B, PURA, RGN, SDAD1, SEPTIN6, SHOC2, SKIL, SLC47A1, ST13, SYS1, TOP2B, UBQLN2, USP33, XAF1, ZFP3
Column: Supplementary_Data2.pdf-382-AMZ2

Genes (60): AFF1, ARMCX3, BCAS1, BTF3L4, C5, CASTOR2, CD4, CLDN5, FAM149B1, FAM184B, GLIPR2, GPR135, GYPC, HDAC2, ITGA6, KCNMB4, KCTD7, KLHL15, LRRC31, LYRM1, MACROH2A2, MAP3K4, MARS2, MEPCE, MIX23, MOAP1, NKTR, NRP1, NT5DC1, OPA1, PCDH1, PFDN5, PLS3, PRKAB1, PRKCI, QDPR, R3HDM2, RAB33B, RBM10, RGL3, RNF146, RPRD1A, SEC13, SMARCA2, SPECC1L, STN1, TFB1M, TNFAIP1, TPPP3, TSPO, TXNDC11, UGGT1, UNC13B, UTP3, VPS72, VRK2, WBP11, XRCC5, ZBTB45, ZSWIM5
Column: Supplementary_Data2.pdf-383-MAFB

Genes (57): ABHD17A, ALDH3A2, ANAPC16, APBB1, ARL1, ATMIN, ATRX, BTC, CAPN13, CEP57L1, CUL4B, CYFIP2, DTD1, ENTREP1, F8A1, FBXO42, FYB1, GRINA, HEBP1, HYAL1, IARS2, IQGAP1, KARS1, KDM1A, KPNA5, LAMTOR2, LOC102724197, LRRN2, LYSMD3, LYST, MICAL1, MOSPD1, MUSK, NFYA, PCMT1, PDIA5, PPP6C, PREX1, PRKCZ, PTGR2, RASL12, SATB2, SCAMP1, SCN8A, SMARCAD1, SMUG1, SORBS1, STARD7, STXBP2, SVBP, THOC7, TIMM23, TMEM222, TSPAN12, UMPS, ZBTB1, ZDHHC6
Column: Supplementary_Data2.pdf-384-DCTN3

Genes (60): ANXA7, ARID1A, ARID5B, ASNSD1, ASPH, CALM3, CD46, CEP120, CEP78, CHI3L2, CPSF2, CTSF, DBI, DECR1, DGKD, EAF1, ECPAS, EFS, FAM120A, FBXO2, GNG2, GOLGA1, GOLIM4, GOSR1, GPR39, GRAMD2A, GRB14, IGFN1, INPP5A, LCORL, LMO3, MAP3K2, MATN3, MCM9, METTL16, MLLT10, MSL1, MTMR12, MTMR2, NDRG3, NFX1, NIPA2, OPTN, PGAM5, RAD51D, REPS2, SDCBP, SHISA5, SLC22A5, SMIM1, SPRYD7, SRM, ST6GALNAC5, TMEM184B, TMEM87A, TSC22D4, UBAP2L, VCPIP1, ZDBF2, ZNF513
Column: Supplementary_Data2.pdf-385-RNF19B

Genes (60): AFG3L2, AQP9, ATG5, ATP6V1G2, BAG6, BTF3, CAND1, CCDC127, CCL13, CCND3, CHTOP, CIMIP2A, CLCN3, CNTN1, CRKL, CRYAB, CTSA, DAP, ECI2, EIF4G2, FAM3B, FEM1C, FHOD1, HECA, HPCAL1, IGSF1, IL18, LGALS2, MAP3K1, MRM2, NDUFA1, NSD3, OTULIN, PLA2G12B, PLK3, POLR2K, PPM1D, RAB11B, RAC2, RB1CC1, SLC12A6, SLC61A1, SNX30, SOCS5, STAU1, TAF12, TAF2, THBD, TIE1, TMEM18, TOMM7, TOX4, TRMT1L, TSPAN31, UBE2D4, UFSP2, VSIR, WIPF1, ZFP62, ZNF503
Column: Supplementary_Data2.pdf-386-ATG4C

Genes (58): ABCD1, ADD3, AGGF1, ALKBH7, AP1M2, ATF5, BCL3, BRAP, CASK, CD93, CFL2, CHST2, CYSLTR1, DBP, DISP1, DNAJC8, EAPP, FASLG, GGA2, HADHB, HOXC4, IGSF3, KIAA0232, KPNA3, LAMB1, LIMS1, LYPLA2, MAF, NAA38, NTPCR, OBI1, OCIAD2, OR2D2, PHACTR2, PIAS1, PIGF, POLR2B, PPOX, PPP1R12A, PREB, PRRC1, RAB3D, SEMA3E, SIKE1, SPCS3, SRSF6, TBL1XR1, TENT5C, THRB, TIAL1, TMCO1, TNS3, TUBE1, TXNL1, USP54, VPS29, ZNF410, ZNF559
Column: Supplementary_Data2.pdf-387-TRAPPC8

Genes (58): ACBD3, ACTL6A, ADCY5, ANKFN1, AP3S2, AREG, ARSI, ATXN2, ATXN2L, C1D, CDC40, CDIP1, COX7A2, DTWD2, DYNC1LI2, EML2, ERN1, FMO4, GARRE1, GPR108, GPR68, HDAC3, HS3ST2, HSPA9, IHO1, KBTBD2, KIN, LIMA1, MBD2, MBTPS2, MTMR10, NMUR1, NUP205, OGDH, PEMT, PEX26, PTOV1, RAVER2, RNPEPL1, SCP2, SENP6, SGMS1, SLC35F6, SLC51B, SMC4, SMYD5, TBL1X, TCEAL8, TGFBR1, TMEM176B, TNRC6B, TSC22D1, UFC1, VRK1, WDR48, WWOX, ZDHHC7, ZYX
Column: Supplementary_Data2.pdf-388-RAB31

Genes (58): ABCG1, ADAR, AMFR, AMMECR1, B4GAT1, BAZ2A, BEX5, BTBD9, CCDC92, CD1A, CD1B, CHDH, CHURC1, DCUN1D1, DUS1L, DUSP1, EIF3D, ELP3, ENO2, FAM162A, GPX4, GSPT2, IFITM3, ISG20, ITGA1, KLC1, KLHDC2, KRTCAP3, MANEA, MAP4, MAP4K4, MTR, MTUS1, NECTIN2, NIBAN1, PCDHGC4, PDK4, PEX19, PHACTR1, PHIP, PODXL, RAP1B, RORA, RORB, SDHB, SF3B5, SLC12A4, SNAPIN, TFG, TMEM41A, TNIK, TRIP11, TTC39A, TUSC3, TUT4, UTRN, XRCC6, ZNF805
Column: Supplementary_Data2.pdf-389-POP7

Genes (59): ACOT4, B3GNT2, BAAT, BPNT2, CD47, CD63, CDKL1, CDKN2B, CLK4, CNNM3, DCTD, DEDD, DNAJA2, EIF2AK1, EIF3F, FARSB, GDAP2, GET1, GSTZ1, GTF2E1, H2AZ2, HLA-A, IDS, IL27RA, IVNS1ABP, LAMB2, MAP2K5, MBNL3, MET, MIA3, MTCL3, MTO1, NOD1, NUCKS1, NUP98, ONECUT1, OSBPL9, P2RY10, PCDHB5, PNP, PPP1R9A, PREPL, PRMT9, PRRG1, QRICH1, RABL3, RALBP1, RCOR1, RETREG3, RFX5, RNF19A, SERBP1, SPPL3, SYNGR1, TGM2, USP19, WARS2, YTHDF2, ZP3
Column: Supplementary_Data2.pdf-390-ZNF512

Genes (58): ADK, ANKS1B, AP1S2, ATP11B, BCL9, CCNG1, CGNL1, CINP, CLDN11, CNOT9, COMMD2, CREBBP, DCAF6, DCAKD, DHX15, ELK1, EXOC2, FEM1B, FIS1, GOLT1A, HAVCR2, HOOK1, IFI35, KAT6B, LGMN, MED29, MKLN1, MTHFD1, NAGS, OSBP, OSMR, P3H1, PALMD, PELI2, PHKA2, PLPP1, PSMB1, RAB14, RAB34, RASGRP4, RBM5, SGK1, SLC25A32, SLC31A2, SLC44A2, SLIT3, SRCAP, TACC2, TCTA, TFB2M, TLE5, TMEM216, TMEM9, VEZF1, VWA5A, WDR83OS, ZMAT2, ZXDB
Column: Supplementary_Data2.pdf-391-PLA2G12A

Genes (56): ACADVL, ARV1, ASAH1, ATPAF1, CAB39, CAPN8, CCM2L, CDC73, CITED1, DDIT3, DENND5B, EBF2, EPRS1, F13A1, FAR2, FAXC, FBXL18, FBXO3, FYN, GLMP, HIPK1, HUWE1, IDH2, ING5, ISCU, JAKMIP2, KCNJ8, KLHL5, KLRG1, LONRF1, MAL, MAPK1, MAX, MIER1, MLXIP, MYOZ3, NEU1, NKAP, PPP2R3A, PQBP1, PRAF2, PRCP, RIOX1, RNF11, RNF152, RNF4, RTN1, SELENOM, SEZ6L2, SLC25A43, SMAD2, SOD3, SRSF9, TPPP, UROD, ZNF507
Column: Supplementary_Data2.pdf-392-ORMDL2

Genes (60): ADPRM, APOOL, ARHGEF37, BTD, CHD1, CHD8, CREBRF, DHODH, DHRS7B, ECHS1, EFNB2, ELP5, ESYT1, FBH1, FN3K, FSTL3, FUBP3, GATC, GCH1, GRSF1, HACE1, HYI, IAH1, IBTK, ITGB1BP1, KIRREL1, KRCC1, LIN7A, LMTK2, MGST1, MGST2, MINDY1, MLLT1, MME, MTFR1L, NFIX, ORC3, PBX3, PIGQ, PITPNM2, PLCG2, PRKAB2, PRKCQ, PRTG, RASSF10, REEP3, RTL8B, RUFY3, SEC61A2, SETX, SPCS1, SPINK2, ST3GAL5, STARD9, TDRKH, TMED2, TMEM139, UBE2G1, UHMK1, XYLT2
Column: Supplementary_Data2.pdf-393-CCDC68

Genes (55): AGTRAP, AJAP1, AKT3, ARHGDIB, ATG10, BUB3, CASP6, CCSAP, CEP85L, CRIM1, CST3, DENND5A, DND1, ETFDH, FAM117A, FASTKD3, FOXJ1, GEMIN4, GNB1L, GNL2, HAUS2, HNRNPUL2, IDE, IKZF5, IL32, IQGAP2, KANK1, KANK4, LONRF2, MAPKAPK3, METTL21A, MICU2, MSRB2, NALCN, NOL3, NR0B2, NUP88, OSBPL11, P2RY1, PAPSS1, PDIK1L, PFDN6, PIGB, PPP1CA, PSMA2, PTPN12, PTPN5, PTPRQ, RNF113A, SERTAD1, SFT2D1, SLC25A42, SRSF12, TLDC2, XPOT
Column: Supplementary_Data2.pdf-394-PAK2

Genes (59): AATF, ADORA2A, ANTXR2, ARHGAP10, BBS7, BCLAF3, CDKN2AIP, CDX2, COPS2, CYTIP, DLST, EIF3J, EPG5, ERBIN, ERLIN2, EVI2B, FAF1, GALNT18, GLTP, GNAI2, GNLY, GPSM1, HAS3, HERC3, HIVEP2, HNRNPF, INTS12, IQSEC2, ITGA5, JAM2, KLRK1, KNTC1, KXD1, LTBP2, MCPH1, METTL13, MRM3, NDUFA11, NUDT7, PBRM1, PHB1, PKNOX2, RCN2, REST, RFC1, SCARB1, SETD5, SLC25A11, SNRNP200, TBC1D2B, TCF21, TIMM13, TMBIM1, TMEM167B, TRAPPC11, VPS26A, ZAP70, ZNF655, ZNF677
Column: Supplementary_Data2.pdf-395-ATP6V1C1

Genes (59): ADGRL1, ANKRD1, ARID4B, ARL8A, B4GALT3, BCAT2, CD3G, CD53, CDC14A, CHRM1, CNBP, CPQ, CYRIB, DAD1, E2F5, FBXL5, FREM1, GABPB2, GDE1, GLE1, GPRC5C, GRHPR, HMGCS2, IL11RA, JTB, LGALS3BP, MAP1S, MFSD1, MIS12, MLKL, OCRL, PABPC4, PARP2, PCDHB4, PFDN2, PKN2, POGLUT3, POLR3F, POP4, RAD50, RETSAT, RILP, RNF139, SASH1, SESN2, SKIC2, SLC9A6, TADA2B, THG1L, TIMP2, TMEM132D, TRRAP, UBR2, VWF, WDR1, ZC3H6, ZDHHC21, ZNF219, ZNF653
Column: Supplementary_Data2.pdf-396-MMRN2

Genes (59): ACAD11, ALMS1, ALPL, ANKMY1, ANKRD13A, APBB2, ARPP19, B3GLCT, BDP1, BEND3, BTG3, CCAR2, CIZ1, COPS5, CTBP1, DIP2B, EIF2B4, ENPP4, EVA1A, FAT4, FBP1, FILIP1L, FYCO1, GNAI1, IFI27, JUP, KLC2, KLHDC3, KLHL11, LRP6, NBEAL2, NEIL2, NEO1, NIPSNAP2, NUP43, PALM2AKAP2, PCNX4, PLBD1, PSMB3, PSMD10, RGP1, RMI1, RNGTT, RSPO2, SCMH1, SLC35F3, SLC39A10, SRSF8, TAS2R14, TERF2IP, TLN1, TMED5, TMTC3, TOX2, TPSD1, UST, YOD1, ZNF33B, ZNRF2
Column: Supplementary_Data2.pdf-397-MYNN

Genes (59): ACSS3, ALS2, ATP6V1D, BTNL8, CCND2, CCNJL, CLEC12A, COA6, COBLL1, DCXR, DHX38, DUSP6, DUSP7, DYNC1LI1, EDNRA, EFCAB7, EPC1, FAM13A, FAM199X, FCN1, FMO3, FOS, GEMIN5, GSK3B, HLA-DPB1, IGF1R, IST1, KCTD15, MAP3K8, MED9, NIPSNAP3A, NRDC, NUP133, OXCT1, PARP8, POLE4, RAB28, RNF145, RPP30, RYBP, S100B, SCD, SCFD1, SEC62, SLC1A4, SLC25A33, SMPDL3A, SURF1, TCFL5, THADA, TM9SF1, TPST2, TRPM7, TXNL4A, UBA3, USP1, USP48, ZBTB24, ZSWIM7
Column: Supplementary_Data2.pdf-398-TIMP3

Genes (59): ADAM20, AGO3, ALPK1, AP2A1, BTN2A1, CCDC88C, CD9, CDH20, CDRT4, CFAP97, CHMP4C, CHST3, CPED1, CSNK1G3, CST7, CTBS, DCK, DHX36, EMB, ERVMER34-1, FTSJ1, FXR2, HSBP1L1, HSPA2, LAP3, LRP1, MCFD2, NRROS, NRTN, NUCB1, OLFM2, P2RY13, P3H2, PAF1, PIK3C3, PXMP4, RHNO1, SCNN1D, SENP3, SEPHS2, SLC41A1, SLC6A3, SLFNL1, SNX6, SNX7, SPAG9, STARD13, STXBP3, SVIP, TAF4B, TMEM116, TMEM150A, TMEM220, TVP23B, UGP2, UQCR11, ZBED8, ZNF22, ZNF254
Column: Supplementary_Data2.pdf-399-GTF3C2

Genes (59): ADNP, AKAP13, BLTP1, CASS4, CENPC, COX7A1, F8, FAM174C, FCF1, FRK, GMPPB, GPX7, GSPT1, GSR, IL13RA1, ISOC1, KANSL2, KPNB1, LEPROT, LSM6, MAML1, MAP7D3, MAU2, MFAP3L, MPLKIP, NCF2, NOL6, OGFOD3, OSTF1, PAIP2B, PATL1, PDGFB, PGAP3, PLEKHA1, PLEKHA4, PLOD3, POLR2I, PPP3R1, RAB22A, RBAK, RCN1, RGL1, RMND5A, SCAF4, SPN, STARD3NL, TMEM140, TNFAIP3, TOGARAM1, TSNAX, TUBB2A, TXNDC16, URI1, VPS13B, WDR26, ZEB1, ZEB2, ZFAND1, ZNF185
Column: Supplementary_Data2.pdf-400-LTBP4

Genes (58): ABO, ACY3, ATG2B, BCOR, CAPRIN1, CNGA3, COL27A1, CSTF2, CYB5R3, CYP20A1, DAXX, DNAJC16, ELF2, EPS15, EXOSC10, FBXO6, FGFR1, FMNL2, FRMD4B, FZD1, GLS2, GLT8D1, GZMM, HEBP2, HECTD4, ICMT, JCAD, LBR, LBX2, MMUT, NKX6-1, PCDHB2, PCM1, PER3, PEX10, PICALM, PIP4K2B, PLEKHF2, POLK, PSEN1, RAF1, RECK, RER1, RRS1, SCO1, SLC30A3, SLC5A3, SNX27, SZRD1, TATDN1, TMEM14C, TMEM221, TMEM61, TRMT61A, UQCRQ, VCL, ZNF518B, ZNF564
Column: Supplementary_Data2.pdf-401-ZNF251

Genes (60): ACSL3, AFDN, ALG12, BRD2, BTBD2, BTN3A2, CD200R1, CES2, COLEC12, COX18, DDHD1, EGLN2, GIGYF2, GORAB, HAND1, HLA-DQA1, ICAM3, ITGA9, KANSL1, KIF3A, KLHL12, KLRF1, LGI3, LIPH, MAMDC2, MEA1, MEOX2, MKKS, MLF2, MR1, NEMF, NPC1, NSUN2, PARN, PEAR1, POLR2L, PPP2R2C, PTPN21, RBM48, RCAN1, RCAN2, SATB1, SEC23IP, SENP1, SH2D3C, SMARCB1, SNRK, SNX18, SPRYD3, SRPRB, STOM, STRBP, SYT9, TAF5, TMX4, TRABD2A, VASH2, VTA1, ZNF304, ZNF852
Column: Supplementary_Data2.pdf-402-IL12A

Genes (58): ABL2, AFF4, ALDH1A1, APMAP, ARMC7, ATP5F1A, C7, CCT7, CDV3, CIAO2B, CNOT10, CREB3L1, CTSW, DNM2, DUSP8, FBXO9, FKBP15, FMC1, GNL1, GPR155, HIP1, IFIH1, INPP5K, IRF9, JKAMP, MAGIX, MALT1, MIF, MIMS2, NANS, NDRG4, NID1, OGT, PAICS, PARS2, PIK3CB, PPP1R12B, PRPF31, RBM26, RDH14, RETREG2, SBNO1, SLC22A3, SOX18, SPACA6, SSTR1, STARD10, TBX4, TCF7, TMEM11, TNS2, TTC17, TUBGCP2, TXNRD2, USP12, USP24, ZCCHC17, ZDHHC14
Column: Supplementary_Data2.pdf-403-MDN1

Genes (58): AAMDC, ABHD2, ALCAM, BIN2, CCDC71, CHID1, CMKLR1, ERLIN1, FAM227B, FBXW11, FGA, IL33, IMMP2L, KCNIP2, KIF1B, KLHL8, LAMTOR4, LDB2, MAP3K5, MAPRE2, MECP2, MTFR1, NARS2, NDUFS3, NONO, PCDHGA3, POM121, PPCS, PRKRA, RAB8A, RLF, RNF167, SCAMP2, SERPINB1, SERPINE1, SH2D4A, SLC30A1, SLPI, SMARCC2, SMURF2, SNRPG, ST6GALNAC2, SYNJ2BP, TAC4, TANC1, TCTN3, TIMM9, TMEM214, TNXB, TOB1, UBE2W, USP32, ZBTB33, ZC3H7A, ZNF281, ZNF610, ZNF649, ZNF75D
Column: Supplementary_Data2.pdf-404-NDUFS7

Genes (58): ADAMTSL2, ADRB1, ARL6IP5, ARMC8, B9D2, BLMH, CCDC50, DCTN1, DDX60L, EBNA1BP2, EIF2AK2, EIF2B1, EPN2, ERP44, FCER1G, GLRX3, GOT2, GPR137B, GRPEL1, HMBOX1, HNRNPD, HPF1, ITPR1, KCNC3, KLHL24, KLRC3, MARK3, MYCBP, NAF1, NOTCH2, NPR1, NUB1, NUP50, OARD1, PDHA1, PMPCB, POMGNT1, RABEP1, RNH1, ROCK2, RPUSD2, SCIN, SCUBE1, SEC61A1, SLC16A10, SMG6, SMU1, SPART, SPTAN1, SSBP1, TMEM184C, TMEM33, TOB2, TRIR, TTC21B, TXNRD1, USP28, ZFHX3
Column: Supplementary_Data2.pdf-405-CCDC28B

Genes (58): ALG13, ANKIB1, AVPR2, BATF2, BNIP1, CCDC102B, CD177, CDK11B, CFD, CGN, COX6C, DENND2D, DLL4, EBP, EIF4G3, FAH, FITM1, FMN1, HNF1A, ILDR2, ILKAP, IQSEC1, KIF22, LGR4, LPCAT3, MAPK9, MCTP1, METRN, NCAPG2, NMB, NSUN6, NUP54, PALS1, PANK3, PDE6B, PPM1K, PRKCSH, PWP1, RAB1A, RAB37, RIGI, SCN4B, SDHAF4, SLC7A7, SMDT1, SPRED1, SRA1, SUCNR1, SUPT6H, TM2D1, TMIE, TRIM24, TRIM35, ULK2, VEPH1, VIRMA, ZER1, ZFYVE21
Column: Supplementary_Data2.pdf-406-CSF3

Genes (59): ABHD8, ABRACL, ATP5F1B, ATP5ME, ATPAF2, ATXN1L, BARX1, BET1L, BRD8, CDK19, CLPTM1, CMC4, CYP2E1, DGUOK, DNAJB14, EIF4B, FAXDC2, FGD1, GABBR1, GATM, GOLT1B, GPRC5B, HCFC2, HLA-DPA1, ICE2, IL17RB, JADE3, LSM10, MALRD1, MPDU1, MTERF4, MTMR1, NCAPH2, PANX2, PAXIP1, PGGT1B, POLB, PRIMPOL, PRNP, PSMB7, PSMD5, RANBP17, RGS9, RP9, RRAGB, RSL1D1, SLC25A13, SLC26A11, SLC35D4, SMIM26, SUDS3, TERF1, TNNT2, TPP1, TRMT44, ZMYND15, ZNF404, ZNF568, ZNF584
Column: Supplementary_Data2.pdf-407-ZNF792

Genes (49): ACAP2, ADAMTS4, AP3M2, ARHGAP28, BHLHE40, BPIFB1, CAPRIN2, CD44, CDC23, CDKN1A, CRISPLD2, CRY1, DCN, DUSP1, EEF1B2, ELL2, EMC9, EMP1, FAM171A1, FOS, FRG1, GADD45A, GADD45B, HBA2, IGFBP5, IL33R, IL6, JUN, JUNB, KLF4, LMNA, MAN2A2, MYADM, MYC, NAMPT, NCOA1, NR4A2, NR4A3, NXT1, OSTM1, PLEC, PPP1R15A, PTGDS, SCGB1A1, SLPI, SOCS3, TRMT10B, VCPKMT, WHAMM
Column: Supplementary_Data2.pdf-408-ELOF1

Genes (51): ADAMTS1, ARHGEF3, ARID5A, BAIAP3, BTG2, CFAP157, DCAF6, DHRS2, EPM2AIP1, FBLN1, FMO5, HAS1, HBA1, HOXB4, HSF4, INPP5D, IRF1, KDM6B, KLF6, MCL1, MITF, MMP19, MSMB, MT1G, MT2A, MUC5B, NAA50, NFATC1, NIPA2, NPHP3, PFKFB3, PIK3AP1, PIM3, PLAUR, PPP1R12C, PPP1R15A, RGS2, RHOB, RP1, SELE, SETD1B, SLC25A17, SOD2, SPSB1, THBS1, TMEM88, TRIM68, UBC, ZBTB32, ZNF331, ZNF689
Column: Supplementary_Data2.pdf-409-RRAD

Genes (57): AAMP, ACO2, ACSL1, ADORA2A, AGAP1, ANXA4, APC, APPBP2, BCAM, CLPX, CNOT11, DDX49, DICER1, DNAJC21, DYNC1LI1, FICD, FIS1, FNTB, GNL3, GPR35, GYPC, JADE3, LPCAT2, LSM6, N4BP2L2, NFKBIE, NPRL3, NUPR1, ORC4, PLEKHM3, POLR2C, PPP1CB, PRKCZ, PSMA4, RANBP2, RARG, RFX5, RHOBTB2, RPH3AL, RTF2, S100A4, SENP7, SLC2A12, SLC39A6, SLC66A3, SNAP25, SPSB2, SSTR1, TMEM129, TNKS, TOB2, TOX4, USP12, ZNF462, ZNF550, ZNF579, ZSCAN23
Column: Supplementary_Data2.pdf-410-PON2

Paper: PMC12486367 (part 7 of 9)
